Paper: PMC12673724
Gene lists read by software from the paper's tables and supplementary files (Rummagene). Names were converted to human gene symbols, whatever the organism studied; row order is not kept.

Column: 13024_2025_903_MOESM2_ESM.xlsx-Figure2F-Figure2F_Transcription_factors_of_Bulkseq
Genes (9): CRELD1 DMRT1 LYL1 MLLT3 MYB NFKB1 RCOR1 REL RELB

Column: 13024_2025_903_MOESM2_ESM.xlsx-Figure2G-Figure2G_IPA_updstream_regulator_of_Bulkseq
Genes (10): IFNG IRF3 IRF7 MYD88 NOS2 STAT1 TICAM1 TLR4 USP22 ZBTB10

Column: 13024_2025_903_MOESM2_ESM.xlsx-Figure2H-Figure2H_IPA_mechanistic_nertwork_of_Bulkseq
Genes (11): IFNB1 IFNG IL12A IRF1 IRF8 IRF9 SMAD3 STAT1 STAT2 STAT3 STAT6

Column: 13024_2025_903_MOESM5_ESM.xlsx-sFigure6F-Unnamed_1
Genes (111): ABLIM2 ADAM10 AGO3 AMPH ANKIB1 ANKRD12 ANO4 APBA1 ARHGEF10 ARHGEF12 ATP11A AUTS2 BIRC6 BLTP1 C10orf90 CA2 CCDC50 CDH2 CERK CLASP2 CLK1 CLK4 CPEB2 CREBRF CRPPA CTNNA3 DBNDD2 DDX17 DDX5 DENND1A DIP2A DTNA EML1 EPB41L3 EXOC4 FAF1 FAM168A FAM193A FBXW12 FNIP2 FOXP1 FUS GATM HNRNPA2B1 IL1RAPL1 IL33 KCNA1 KIF6 LCORL LGI3 LIMCH1 LUC7L2 MACF1 MAGI2 MDGA2 MOG NAALADL2 NBAS NF1 NKTR NPEPPS NRBP2 NSD1 PACRG PAIP2 PALM2AKAP2 PCDH15 PEX5L PHLPP1 PLAAT3 PLEKHA1 PNISR PRKCA PRKN PRP4K PRRC2C RBM6 RIF1 RSRP1 SETD5 SFPQ SMG6 SON SORCS1 SRRM1 SRRM2 ST3GAL4 ST6GALNAC3 STAG1 STARD13 STRBP STRN3 STXBP3 SYTL2 TAFA5 TASOR TF THRA TMEM117 TRPM7 TRPS1 TSPAN2 TULP4 UBASH3B UBE2E2 UBR3 UNC5C WAC WNK1 ZCCHC7 ZNF182
